Source: Rummagene, which extracts columns of genes from supplementary tables. Genes are given as human symbols even where the study used another organism, and not in the table's order.

Genes (8): AFF4, TRAPPC9, PHF6, PRMT7, PHIP, GNAS, KMT2A, VPS13B
Column: mmc4.docx-0-Gene
Caption: Supplementary Table S4

Paper: PMC10620944
